Source: Rummagene, which extracts columns of genes from supplementary tables. Genes are given as human symbols even where the study used another organism, and not in the table's order.

Genes (700): IFI6 SYNJ1 STUB1 SEH1L SLC35A1 SYNCRIP CYC1 DNAJB4 RTN1 PFN1 FASN VEGFB LARS1 TRA2B ICAM2 POU4F1 TSPAN4 MRPL3 NUP210 SLC2A3 ATP6V1D TSPO FBXO4 RFX5 TOMM40 GART FIG4 CELSR3 GFOD1 DHX15 RBM5 UHRF1 DBNL UCHL5 ESYT1 GIMAP7 DCAF13 OGA KRT40 NRDE2 ALDH1A2 FES RPL6 GLIPR2 WDR19 SETX GSDMB PPM1H ACACA RAPGEF1 NRXN2 ATP5MC3 ABCB1 HHIP UTP4 MPPE1 ALOX5AP BBS4 PINK1 EFTUD2 NAT10 SNRPD1 DEF8 CCDC93 HNRNPAB NOP2 WDR77 EIF1 PPAT UNG PNISR ZSWIM6 ACTN1 RHOU FBXL18 NPC2 TATDN2 CSAD FAR2 HSPA1B TAGLN2 MYC RCAN2 VARS1 H4C1 ERGIC3 TSC22D3 PSPC1 CAPN5 NT5DC2 IFRD1 IDS OPRL1 LYAR SAMSN1 LDHA YDJC MTFP1 EEF2KMT LKAAEAR1 SMIM14 MYO1G PMM2 RRM2 CCND2 TMEM223 MRPL20 IRF9 SAT1 LMBRD1 MTMR14 WDR43 FAM149B1 SRM PVRIG CREBRF TMEM177 ODC1 NEK2 NCOA3 PRR13 RPL29 PTPRC TMOD1 KBTBD11 P2RY11 ULK1 S100A4 SH2D5 EIF4A1 TRAT1 PIGH MAGED2 RPL36A PRKDC AKR1C3 TIMM23 HMBS ANKRD36 PA2G4 URB2 ACAD9 RIDA TNFRSF21 FAM216A AMH SLC33A2 P2RY8 EXOSC4 MRPL24 DHX37 WDR20 PPP2CA ALYREF DLAT ENO1 NRROS DBNDD1 PRKAR1B DUT ELOVL6 BCL11A FERMT3 TNFRSF1B RRP15 MRTO4 FKBP11 SNU13 CTSG SIGMAR1 MRPS7 SRSF3 GNS HMG20B PAK1IP1 AEN BIK CHCHD4 NDRG1 CDCA7 CGGBP1 LRRFIP2 ATF5 MRPL1 SUMO3 NAA15 ABHD12 ITM2A BRIX1 MTHFD1 DSTYK DDX46 RBMS1 TTLL3 ARB2A YTHDC1 NOP56 WDR18 CMSS1 PDCD2L NCS1 ZNF277 TAGLN LY96 SERPINI1 CTSC PM20D2 PLD6 LPAR2 CENPL SEMA4F FAS CORO1A NT5C PCMTD1 TXNIP TFRC GIMAP6 POLR1C RAB5B CDCA8 TMBIM1 SLC2A6 PGAM4 SFXN4 EIF5A PPP1R15A SWI5 PPIA CCR4 DDX39B PNPO DNAAF3 SLC38A10 PPRC1 SIX4 NDE1 RASAL3 DHX33 NCOA1 UBALD2 ACKR3 SAP30L TMEM41B EIF5B LMO2 ANKRD37 TSPAN7 PPIL1 IL11RA MT1H MRM3 BCL6 MTHFD1L ATAD3A HES1 WDR26 NOA1 STC1 MAPKAPK3 AFF3 ELMO1 CD59 IFRD2 CALM1 RPS24 RPL8 AEBP1 KISS1R CD320 CRPPA MRPL36 LMO4 NDUFAF4 FKBP4 CRACR2B PTGES2 SLC37A4 ENTR1 ARHGAP33 CISD1 SOX4 PRDX2 DENND1A TSR1 GRPEL1 PTPRCAP POLR3H PCNX1 HK2 WDR74 PRPS2 TUBB2A MT1F ABCB10 NOP14 ZBTB43 ZSWIM4 TYMS MCM4 NDFIP2 EXOSC2 IRAK1 TOM1 LIG4 NIP7 PAGR1 NOLC1 SARS2 BRI3 SLC25A15 SYF2 PDCL3 TRIP13 YJU2B DDX47 SLC39A3 PIK3AP1 MEF2D GSTA4 TSPAN9 FTH1 GPR137 PAQR4 ISOC2 GABARAPL1 TOMM5 ALB MIX23 RILPL1 PHF23 PPP1CB CCDC28A KIZ DNAAF5 MARS2 NR2C2AP NME2 CDKN2C HNRNPK ATP1A1 RPF2 POLA2 NDUFAF3 LRP10 WDR90 HSPA9 SLC44A1 HMGB1 UCK2 DUS3L C1QBP RDH5 PSME3 NME1 DDX21 ZBTB21 ZDHHC11 ATP9A RPS2 SRSF7 MMACHC PGAM5 HNRNPU CDK19 PTRH2 IMPDH1 CHORDC1 HHEX SLC66A3 PCYT2 MC1R ANG PAICS UTP18 TMEM91 AK2 IRF7 MYB RAD23B BRD8 TCF4 GEMIN4 AFDN CLIP3 SNX30 ZSWIM8 PTMA TFB2M PSMB8 ZNF593 NDUFAF6 CD3D CFD ASIC1 PIK3IP1 SCARB2 HNRNPA1 PRR3 PLEKHG4 MRPS34 SORD AKAP8L BCLAF1 LTV1 YIPF1 SOSTDC1 RSRP1 VMA21 CENPV PSME2 LRRC26 KLF6 NHP2 LYPLA1 F12 TIGD5 KPNA3 CCDC86 DCTN3 NXF1 IL7R ANKRD36B LHFPL6 IMP4 MT1G WDR12 CCNDBP1 VAMP1 BZW2 DKC1 STAT2 RRAGC CBLB HMMR RASGRP2 SLC1A3 FAM53C POLR3GL SERINC1 GAMT SPRY1 DDX31 NKG7 TFDP2 TM2D1 RBM12 SREBF1 BRPF3 LDLR UBA1 CRTAP EBNA1BP2 ILF3 CACNA1H CDKN2D PNP AMD1 POLR3K BSN IFIT2 METTL26 CCR7 HOXB7 NUP88 ATP6V0D1 YPEL5 SCG2 MSI2 NCOA7 TTC38 SETSIP MCM6 TTF2 CDK6 NME4 TMEM8B MRPL17 ETF1 MCM7 HMOX1 NPC1 UCN NOP16 GTF3A APOBEC3B SMYD2 PGAM1 ATP6V0A1 MXD1 BSDC1 GPX7 DCTPP1 COL7A1 LCT UBE2H GCDH ETV5 TEX19 RCC2 FARSA ZNF451 CDK4 NXT1 BCCIP PMM1 E2F5 TUBB3 SPSB3 RGS19 PFAS TESK2 STEAP3 DNAJB2 RRS1 MYCN DHRS2 BOLA2 DNAL4 ABCE1 GRWD1 AMER1 SCD SLC27A2 MRPL12 ACLY CHMP5 FAAP100 PHF19 KLHL24 PRKCH ALDH18A1 CD44 CHIC2 CCNG2 MZB1 TRIM68 NASP UCP2 PSMB10 VASH2 ASNS CD3G AAMDC ATIC FASTKD4 UQCC2 MLLT6 WDR46 METTL1 GPATCH4 DNPH1 VAV3 CCND1 LYL1 SLC29A4 MATK KAT2A NBPF10 SLC39A10 EXT2 GTPBP4 PDSS1 PUM3 IRX3 ABTB1 EFR3B RANBP1 DDIT3 MCRIP2 WWC1 DDX10 BKGD NFE2 POLR3G RRP12 UNC93B1 CTDSP2 ID2 BID ATP5MC1 MED16 CHAF1B KCNQ2 FBLN2 TPI1 TNFSF13B RAB33A CSNK2A2 CXCR4 ANKRD12 PIAS4 SOCS2 TXNDC5 OPTN CD47 PEX10 NEU1 CCT5 RPP40 PUS7 SCPEP1 LCOR BCAT1 OPLAH GNAQ RGS2 ENOPH1 PRMT1 GZMA MIF SQSTM1 BYSL SINHCAF SAP25 CPXM1 LARP1 MCM10 RETSAT EXOSC5 NKX2-5 PUS1 PPP1R35 AGTPBP1 DIPK1B UPF3A CLDN15 PHB1 NOP58 AIF1L TMC5 BNIPL FGFR3 CYBA CHRNA9 CENPA RCOR2 OSER1 IQCN NIPAL3 CLEC11A TMEM109 MAP1LC3B TRAK2 HELZ2 ATOSA ZHX2 CCT2 MACROH2A1 ID1 RPS26 AP4B1 NKD2 RPS15 H2AC6 ETS2 SLC19A1 GNL3 MXD4 TPRG1L RRP1B GARRE1 SERTAD1 CCPG1 PTPRF CA8 LIMS2 NOS3 DDX28 CALML4 RRP7A RAB2B SLC25A13 IFITM2 CHI3L2 TROAP SIDT2 BCKDK RUNX1 BTG1 RRAS PRDX4 SELL SLC25A20 RUVBL1 KIFAP3 NREP RNF103 CAD EMG1 GYPC IGLL1 RBBP9 SLC25A10 SLC29A1 BCL11B GTF3C6 TTLL12 ZC2HC1A RPS7
Column: oncotarget-09-35762-s003.docx-0-Symbol
Caption: Microarray-based gene expression data was analyzed using bioinformatics tools. Chipster analyses identified 49**2**

Genes (435): KLF10 H2BC15 ARB2A CSKMT CDH3 ANTXR2 TMED7 TNFRSF1A PTGER4 AHSA1 NXT2 FAM53C DLL1 TRIM51 NEUROG2 ATP1B1 TIPARP EFNB3 CD83 CTR9 PPM1A HSP90AA1 HSPH1 SLC30A1 TMEM223 TCEAL9 LCT POLR3H SLC3A2 ZC3H12A GBP2 CALM1 PDXK SYT11 TSC22D1 AIF1L PAG1 LIMA1 NOTCH3 H3C4 MATCAP2 H3C12 TYW1B CCM2 ABHD5 RNGTT TMEM33 PUDP RDH10 BCL6 KLF4 SLC16A3 ZFP36L1 UBAP2L UBC DBNL MYBL1 LBH CA2 CERS6 JUNB KLHL15 ZMAT3 RBM4B RIOK3 RAB27A NBPF10 CD69 RAG1 SETX AGAP6 AP4B1 SLA MIEF1 S100P MRPL14 TUBE1 MSL3 PTPRF NFKBIA UGP2 CRYAB KLF2 H3C2 ACTA1 ANKRD36 PTBP3 RBM5 DUSP10 RPRD2 NPIPB6 RRP36 CCNE1 PXDN WIPF1 UTP11 SLCO4C1 HPS6 TUBB2A TMED10 CDKN2C KLHDC3 TMEM170B HLA-DRB4 SCG5 USP24 RND1 IER2 LBR METTL1 MPHOSPH8 UBASH3B BMP4 LAMTOR1 GRAP ZKSCAN4 TUFT1 BCL11B MRPL20 JARID2 TENT4B TMED1 HBP1 FOXC1 TAF7 CD79B ST8SIA4 MOK BTG2 SHISA2 C2orf42 ARID4B ARPP19 CYB561D2 ARID1B CHI3L2 EIF4A2 GSKIP CDK6 FKBP14 HERPUD1 BRD2 H2AC21 GORASP2 PPP1R10 PCDH10 GEMIN4 VCPKMT MSRB1 ABCE1 ZNF844 TOX CCNG2 ASNS ZBTB42 PPM1D TMEM203 PRRG2 HNRNPA0 HBG1 HSP90AB1 SNIP1 KLF6 PNP ATOSA NUDT9 FXR1 MRPL27 STK40 TP53BP1 SAMM50 EDRF1 NLGN4X CDK7 TENT5C TENT5A SLC61A1 AHCTF1 PPIA BPGM MYCN MCAT HSPB1 SNAI1 CHORDC1 FAF2 NFAT5 FRAT2 MRPL18 CRISPLD2 DDIT4 SREK1IP1 RAB40C TIGD5 RELCH CD1B DHRS2 FEN1 API5 PMAIP1 NINJ2 CIRBP ADAMTS1 SLC5A3 RNF103 SERBP1 DPF3 SLC25A3 FRG2B H3C1 WDR47 LIN28B PLCH1 GEMIN6 BCAT1 PAGR1 CEBPB DPY19L1 ZNF493 ARID4A MCM10 PHLDA1 E2F3 RUNX1 NRDE2 SPC25 IDH1 RHEBL1 ARID2 LSMEM1 PVRIG HEY1 RGS16 ING3 VAMP8 XBP1 NEK2 ZBTB43 CCDC167 BCL2 H2AC12 FAABTP CBL ACTN1 MKNK2 H3C3 GET1 MSMO1 CTSV IQCB1 UBL4A INTS12 ZNF511 RYBP DEDD2 NXT1 MRFAP1L1 SMG8 ZNF669 ICAM2 CENPB B4GALT6 GNL3 DTYMK WDR18 WHAMM MEX3B ARRDC3 CTH CD93 ANKRD36B LRIF1 NR4A2 ARC IFRD1 H1-2 KDM2A EGR2 ZSWIM3 PLA2G4C CNPY2 SIRT4 ZNF256 ATP6V1B1 VPREB1 CD1C CARHSP1 PPP1CB PAQR4 MXD1 RAE1 ZRSR2 CPVL ABHD3 BYSL ZNF682 PDK3 ANKMY2 TUBB3 NKX2-5 GLB1L ZCCHC8 ZNF211 RAB6B MKRN3 MTLN MAEA HYPK ELOVL6 STARD5 DAND5 USP9X CDC50A CCDC121 INSM2 TOGARAM1 IGLL1 SERPINE1 HES1 PXMP2 TSC22D3 RAB22A CDO1 DNAJB6 CSRP2 TUBA4A ENPP2 WDR19 S100A4 ZNF816 ZIK1 ATF4 SOD2 OSER1 ASTE1 RPL10L DCP2 ZNF20 SIRT1 ACSL5 BCL11A SCD EIF5 FASN UBE2C HNRNPDL IER5L PAK2 YTHDC1 CALU POC1A INTS6 HSPA2 UBXN8 SIK1 ZNF439 GTPBP4 MRPL17 SLC39A3 HDAC1 ZFP36 RHOH ZC3H11A NPAS4 RBM39 ABCD3 ETNK1 ELK1 MME HES6 ZNF622 KDM3A ZNF684 EED RWDD1 H2AJ CCNL1 C11orf96 DCUN1D3 VAMP1 FBLN2 GID8 ATG16L1 RHOB SACK1D MAP6D1 NDUFA9 VASN FAM24B HNRNPAB PSPC1 ZNF34 TPM2 PAFAH1B1 SRSF1 ENO3 SERTAD3 SAT1 TOB1 FAM133B HBG2 D2HGDH CRYBA4 TMEM31 CFAP210 HSPA4L PNMA8A H4C9 TSPYL2 PDCD6IP PHB1 FBXO30 BEX1 RIMS3 CCDC77 TSKU EFNB2 RBM23 ADAM10 IRX5 RSRC2 GPR162 CGAS FHL2 PTPN11 MCL1 CD47 OVGP1 ZBTB21 ASB8 TAF1D H2AC8 CEMIP2 CLK1 HLTF
Column: oncotarget-09-35762-s002.docx-0-Symbol
Caption: identified 492 and 731 significantly deregulated genes in CCRF-CEM and CEM/ADR5000 cells, respectively (see **Supplementary Tables 1**)

Genes (40): ANP32B TAF5 LAPTM4A GIT2 TMEM184B SNRPE MEGF8 NACA PTPRK LCP1 LGR5 CHRNB4 PLS3 HCN2 RBBP4 GNA11 ITGB5 HIRIP3 RPS15A LAMB1 RPL34 ANXA2 RPS21 UQCRH RPL17 FKBP9 RPL5 MCM7 RPS27 RPL36A CLPTM1 MSH5 RABAC1 RBFOX2 EML1 RPL9 HIF1A WSB2 H2AC17 GIPC1
Column: oncotarget-09-35762.nxml--Gene_symbol
Caption: 1. Top genes with positive and negative correlations were identified and shown in Table **4**  COMPARE coefficient obtained from the correlation of the mRNA expression of genes in NCI cell line panel with log10IC50 values of nimbolideRPS15ARPS21MSH5RPL36ASNRPERPL9RBBP4HIST1H2AMGIT2ANP32BNACARPL17RPL5RPL34RPS27LCP1MCM7HIRIP3TAF5UQCRHCLPTM1PLS3GNA11TMEM184BRBFOX2ANXA2RABAC1LAPTM4AEML1WSB2CHRNB4PTPRKGIPC1MEGF8HIF1ALGR5ITGB5LAMB1FKBP9HCN2

Genes (26): RPS7 TFRC PA2G4 KAT2A C1QBP ID1 HNRNPAB HNRNPU BZW2 LDHA NOP56 MIF PRDX4 TYMS AK2 BCAT1 DDX39B NOP58 PPAT SNRPD1 RRM2 TPI1 DNPH1 CDCA7 PGAM1 ALDH18A1
Column: oncotarget-09-35762.nxml--Gene_symbol_1

Genes (25): RRS1 DCTPP1 SRM CCND2 PAICS IRX3 PRMT1 NME1 CDK4 ABCE1 HK2 ABCB10 PTMA FASN RPL6 DDX21 NOLC1 MCM7 PHB1 RANBP1 MRPL12 PTPRC SUMO3 PFAS GART
Column: oncotarget-09-35762.nxml--Gene_symbol_2

Paper: PMC6254660
